Source: Rummagene, which extracts columns of genes from supplementary tables. Genes are given as human symbols even where the study used another organism, and not in the table's order.

Genes (21): CCR7, CD163, CD19, CD1C, CD4, CD79A, CD8A, CD8B, CEACAM8, HLA-DPA1, HLA-DPB1, HLA-DQB1, HLA-DRA, IRF5, ITGAM, ITGAX, MS4A4A, NOS2, NRP1, PTGS2, VSIG4
Column: wjon-15-809.nxml-Table_2-Biomarker

Paper: PMC11424112
